Paper: PMC11181094 (part 1 of 2)
Source: Rummagene, which extracts columns of genes from supplementary tables. Genes are given as human symbols even where the study used another organism, and not in the table's order.

Column: pnas.2320867121.sd01.xlsx-Dataset_S3-Gene_names
Genes (2050): AAAS, AAMP, AAR2, AARS1, AASDHPPT, ABCB1, ABCB7, ABCD3, ABCE1, ABCF1, ABCF2, ABHD12, ABRACL, ACAA2, ACAD9, ACADM, ACADVL, ACAT1, ACAT2, ACBD3, ACIN1, ACLY, ACOT7, ACOT9, ACSL1, ACSL3, ACTB, ACTBL2, ACTG1, ACTL6A, ACTN1, ACTN4, ACTR1A, ACTR2, ACTR3, ADAR, ADH5, ADI1, ADPGK, ADRM1, ADSL, ADSS2, AFG3L2, AGK, AGL, AGPS, AHCY, AHNAK, AHSA1, AIFM1, AIMP1, AIMP2, AIP, AK2, AK4, AK6, AKAP11, AKAP12, AKR1B1, AKT2, ALCAM, ALDH16A1, ALDH18A1, ALDH1B1, ALDH2, ALDH3A2, ALDH7A1, ALDOA, ALDOC, ALG1, ALG13, ALYREF, AMD1, ANAPC5, ANAPC7, ANKFY1, ANKHD1, ANKRD28, ANP32A, ANP32B, ANP32E, ANXA11, ANXA5, ANXA6, ANXA7, AP1G1, AP1S2, AP3B1, AP3D1, AP3M1, APEX1, APMAP, APOO, APOOL, APP, APRT, ARCN1, ARF4, ARF5, ARFGAP1, ARGLU1, ARHGDIA, ARHGEF10, ARHGEF2, ARL1, ARL3, ARL6IP1, ARL6IP4, ARMC6, ARMC8, ARPC1A, ARPC3, ARPC4, ARPC5, ASNS, ASS1, ATAD1, ATAD3A, ATAD3B, ATF7IP, ATG101, ATIC, ATOX1, ATP11C, ATP13A1, ATP1A1, ATP1B1, ATP1B3, ATP2A2, ATP2B1, ATP2B4, ATP5F1A, ATP5F1B, ATP5F1C, ATP5F1D, ATP5ME, ATP5MF, ATP5MG, ATP5MK, ATP5PB, ATP5PD, ATP5PF, ATP5PO, ATP6AP1, ATP6V0D1, ATP6V1A, ATP6V1H, ATXN10, ATXN2, ATXN2L, B2M, BACC1, BAG2, BAG5, BAG6, BANF1, BASP1, BAX, BCAP31, BCAR1, BCAR3, BCAS2, BCAT2, BCCIP, BCLAF1, BLMH, BLOC1S2, BLOC1S3, BLTP1, BLVRA, BLVRB, BMS1, BNIP1, BOD1L1, BOLA2, BRIX1, BSG, BTF3, BUB3, BYSL, BZW1, BZW2, C12orf57, C1QBP, C8orf33, CA2, CACYBP, CAD, CADM1, CALD1, CALML5, CALR, CALU, CAMSAP3, CAND1, CANX, CAP1, CAP2, CAPN1, CAPN9, CAPNS1, CAPRIN1, CAPZA1, CAPZA2, CAPZB, CARHSP1, CARM1, CASP14, CASP3, CAST, CBLN1, CBR1, CBX3, CCAR1, CCAR2, CCDC124, CCDC47, CCDC51, CCDC88C, CCT2, CCT3, CCT4, CCT5, CCT6A, CCT7, CCT8, CD151, CD47, CD59, CD63, CD81, CD9, CDC20, CDC23, CDC37, CDC42, CDC5L, CDK1, CDK2, CDK4, CDK6, CDK7, CDKN2A, CDO1, CDS2, CDSN, CDV3, CEP43, CEPT1, CFAP251, CFAP298, CFL1, CFL2, CHAF1B, CHCHD3, CHD4, CHERP, CHLSN, CHMP1A, CHMP4B, CHP1, CHTOP, CIAO1, CIAO2B, CIRBP, CISD1, CISD2, CKAP4, CKAP5, CKB, CLASP2, CLCC1, CLIC1, CLINT1, CLN3, CLNS1A, CLPP, CLPTM1, CLPTM1L, CLPX, CLTA, CLTB, CLTC, CLUH, CMBL, CMC1, CMTM6, CNBP, CNDP2, CNIH4, CNN3, CNOT1, CNOT10, CNOT7, CNOT9, CNP, CNPY2, COA3, COA6, COA7, COG3, COG4, COG5, COG7, COLGALT1, COMMD4, COMT, COPA, COPB1, COPB2, COPE, COPG1, COPG2, COPRS, COPS2, COPS3, COPS4, COPS6, COPS7A, COPZ1, COQ5, COQ8A, COQ8B, COX15, COX4I1, COX5A, COX5B, COX6B1, COX6C, COX7A2, COX7C, COXFA4, CPD, CPNE1, CPOX, CPSF3, CPSF4, CPSF6, CPSF7, CPVL, CRABP2, CREG1, CRIPT, CRKL, CROCC, CRYZ, CS, CSDE1, CSE1L, CSK, CSNK2A2, CSRP2, CSTB, CSTF1, CSTF2, CSTF2T, CSTF3, CTNNA1, CTNNBL1, CTNND1, CTPS1, CTSB, CTSC, CTSD, CTTN, CUL2, CUL3, CUL4B, CUTC, CWC15, CYB561D2, CYB5A, CYB5B, CYB5R1, CYB5R3, CYC1, CYCS, CYP51A1, CYRIB, CZIB, DAD1, DAP3, DARS1, DARS2, DAZAP1, DBI, DBNL, DCAF7, DCAKD, DCD, DCTN1, DCTN2, DCTN3, DCTPP1, DCUN1D5, DCXR, DDAH1, DDB1, DDOST, DDRGK1, DDT, DDX1, DDX17, DDX20, DDX21, DDX24, DDX39A, DDX39B, DDX41, DDX46, DDX5, DDX55, DDX6, DEGS1, DFFA, DHCR24, DHCR7, DHFR, DHRS7B, DHX15, DHX30, DHX36, DHX9, DIABLO, DIAPH1, DIS3, DKC1, DLAT, DLD, DLST, DNAAF5, DNAH3, DNAJA1, DNAJA2, DNAJA3, DNAJB1, DNAJB12, DNAJC1, DNAJC10, DNAJC11, DNAJC19, DNAJC7, DNM1L, DNM2, DNMT1, DNPEP, DNPH1, DOCK4, DOHH, DPM1, DPM3, DPP3, DPY30, DPYSL2, DPYSL3, DR1, DRAP1, DRG1, DSC1, DSG1, DSP, DSTN, DTYMK, DUSP3, DUT, DYNC1H1, DYNC1I2, DYNC1LI1, DYNLL1, DYNLL2, DYNLT1, E2F7, EARS2, EBNA1BP2, EBP, ECD, ECH1, ECHS1, ECI1, ECI2, ECPAS, EDC4, EDF1, EEF1A2, EEF1B2, EEF1D, EEF1E1, EEF1G, EEF2, EFTUD2, EGLN1, EIF1, EIF1AX, EIF2AK3, EIF2B1, EIF2B2, EIF2B3, EIF2B5, EIF2S1, EIF2S2, EIF3A, EIF3B, EIF3D, EIF3E, EIF3F, EIF3G, EIF3H, EIF3I, EIF3J, EIF3K, EIF3L, EIF3M, EIF4A1, EIF4A2, EIF4A3, EIF4B, EIF4E, EIF4E2, EIF4EBP1, EIF4G1, EIF4G2, EIF4H, EIF5, EIF5B, EIF6, ELAC2, ELAVL1, ELMO2, ELOB, ELOC, ELOVL1, ELOVL5, ELP1, EMC1, EMC2, EMC4, EMC7, EMC8, EMD, EMG1, ENAH, ENO1, ENO2, ENO3, ENY2, EPB41L3, EPCAM, EPHX1, EPPK1, EPRS1, ERC1, ERGIC2, ERGIC3, ERH, ERLIN2, ERP29, ERP44, ESD, ESYT1, ESYT2, ETF1, ETFA, ETFB, EWSR1, EXOC4, EXOC7, EXOSC4, EXOSC5, EXOSC6, EXOSC7, EXOSC8, FABP5, FADS2, FAF2, FAHD1, FAM120A, FAM162A, FAM32A, FAM3C, FANCI, FAR1, FARP1, FARSA, FARSB, FASN, FASTKD2, FASTKD4, FASTKD5, FAU, FBL, FBLL1, FBXO21, FBXO22, FDFT1, FDPS, FEN1, FHL1, FIS1, FKBP11, FKBP1A, FKBP3, FKBP4, FKBP5, FKBP8, FLNA, FLNB, FLNC, FLOT1, FLOT2, FLYWCH2, FMR1, FRYL, FSCN1, FTL, FUBP1, FUBP3, FUS, FXR1, FXR2, G3BP1, G3BP2, G6PC3, G6PD, GADD45GIP1, GALK1, GALNT2, GANAB, GAPDH, GAPVD1, GAR1, GART, GATD1, GATD3, GCLM, GCN1, GDI1, GDI2, GEMIN4, GEMIN5, GEMIN6, GET4, GFPT1, GGCT, GGH, GHITM, GID8, GIPC2, GLMN, GLO1, GLOD4, GLRX3, GLUL, GLYR1, GMPS, GNA11, GNAI1, GNAI2, GNAI3, GNAS, GNB1, GNB2, GNB4, GNG12, GNL3, GNPAT, GNPNAT1, GOLGA3, GOLGA7, GOLGB1, GOLM1, GON7, GOSR1, GOT1, GOT2, GPD2, GPHN, GPI, GPN1, GPR180, GPRC5A, GPS1, GPX1, GPX4, GRAMD1A, GRB2, GRN, GRPEL1, GRSF1, GRWD1, GSR, GSTM3, GSTO1, GTF2B, GTF2F1, GTF2F2, GTF2I, GTF3C1, GTPBP4, GYG1, GYS1, H1-10, H1-2, H1-3, H1-4, H4C1, HACD2, HACD3, HACL2, HADH, HADHA, HADHB, HARS1, HAT1, HAUS5, HAX1, HBA1, HCFC1, HDAC1, HDAC2, HDDC2, HDGF, HDLBP, HEATR1, HECTD1, HIGD1A, HINT1, HK1, HK2, HLA-A, HLA-B, HLA-C, HLA-G, HM13, HMGB2, HMGB3, HMGCS1, HMGN1, HMOX2, HNRNPA0, HNRNPA2B1, HNRNPA3, HNRNPAB, HNRNPD, HNRNPDL, HNRNPF, HNRNPH1, HNRNPH2, HNRNPH3, HNRNPK, HNRNPL, HNRNPM, HNRNPR, HNRNPU, HNRNPUL1, HPRT1, HPS6, HSD17B1, HSD17B10, HSD17B12, HSD17B4, HSDL1, HSDL2, HSP90AA1, HSP90AB1, HSP90B1, HSPA2, HSPA4, HSPA5, HSPA8, HSPA9, HSPB1, HSPBP1, HSPD1, HSPE1, HSPH1, HTATSF1, HUWE1, HYOU1, IARS1, IARS2, ICMT, IDE, IDH1, IDH3A, IDH3B, IDH3G, IDI1, IGBP1, IGF2BP1, IGF2BP2, IGF2BP3, IKBIP, ILF2, ILF3, ILKAP, IMMT, IMPA1, IMPDH1, IMPDH2, INA, IPO11, IPO4, IPO5, IPO7, IPO8, IPO9, IQGAP1, IRS4, ISOC1, ISOC2, ISYNA1, ITGB1, ITM2B, ITPA, IVD, IVNS1ABP, JAK1, JMJD4, JPT1, JUP, KARS1, KATNAL2, KCTD15, KCTD17, KCTD2, KCTD5, KDSR, KGD4, KHDRBS1, KHDRBS3, KHSRP, KIF11, KIF20B, KIF5B, KIFBP, KLC1, KLC4, KPLCE, KPNA2, KPNA3, KPNB1, KPRP, KRR1, KRT1, KRT18, KRT2, KRT6B, KRT9, KTN1, LAMP1, LAMTOR1, LAMTOR4, LAMTOR5, LAP3, LARP1, LARP4, LARS1, LBR, LCP1, LDHA, LDHB, LEMD3, LETM1, LGALS3, LGALS3BP, LGALS7, LIG1, LIN7C, LMAN1, LMAN2, LMF2, LMNA, LMNB1, LMNB2, LONP1, LPCAT1, LPCAT3, LRPAP1, LRPPRC, LRRC10B, LRRC40, LRRC41, LRRC47, LRRC59, LSM1, LSM12, LSM14A, LSM2, LSM4, LSM5, LSR, LTA4H, LTBP1, LTV1, LUC7L2, LUC7L3, LYAR, LYPLA2, LYRM7, LYZ, M6PR, MAD2L1, MAEA, MAGED2, MAGOHB, MAGT1, MAP1B, MAP2K3, MAP3K7, MAP4, MAP7, MAPK1, MAPKAPK5, MAPRE1, MARCKS, MARCKSL1, MAT2A, MAT2B, MATR3, MAZ, MBLAC2, MCM2, MCM3, MCM3AP, MCM4, MCM5, MCM6, MCM7, MCM9, MCMBP, MCTS1, MCU, MDH1, MDH2, MDN1, ME1, ME2, MED29, MEMO1, METAP2, MFAP1, MFGE8, MFN2, MGA, MGST1, MGST2, MGST3, MICOS13, MIF, MIX23, MKLN1, MLEC, MLST8, MMS19, MOB2, MOB4, MOGS, MOV10, MPC1, MPC2, MPDU1, MPG, MPI, MPST, MRI1, MRPL11, MRPL12, MRPL14, MRPL21, MRPL23, MRPL27, MRPL3, MRPL37, MRPL39, MRPL4, MRPL41, MRPL44, MRPL47, MRPL50, MRPL53, MRPL54, MRPL57, MRPS10, MRPS12, MRPS14, MRPS16, MRPS17, MRPS18B, MRPS22, MRPS23, MRPS27, MRPS28, MRPS30, MRPS31, MRPS33, MRPS34, MRPS35, MRPS7, MRPS9, MRTO4, MSH2, MSH6, MT-ATP6, MT-CO2, MTA1, MTA2, MTARC1, MTCH2, MTDH, MTHFD1, MTHFD1L, MTOR, MTPAP, MTPN, MTREX, MTX1, MTX2, MXRA5, MYBBP1A, MYCBP, MYDGF, MYH10, MYH14, MYH9, MYL6, MYO1B, MYO1D, MYO5B, MYO6, NAA50, NACA, NAE1, NAMPT, NANS, NAP1L1, NAP1L4, NAPA, NARS1, NASP, NCAPD2, NCAPD3, NCAPG, NCAPH, NCBP1, NCBP2AS2, NCKAP1, NCLN, NCSTN, NDC1, NDFIP1, NDFIP2, NDRG1, NDUFA10, NDUFA12, NDUFA13, NDUFA5, NDUFA6, NDUFA7, NDUFA8, NDUFA9, NDUFAB1, NDUFAF2, NDUFAF3, NDUFAF4, NDUFB10, NDUFB11, NDUFB4, NDUFB6, NDUFS1, NDUFS2, NDUFS3, NDUFS6, NDUFS7, NDUFS8, NDUFV1, NDUFV2, NEDD8, NEK7, NELFA, NELFCD, NENF, NHERF1, NIP7, NIPSNAP1, NKRF, NME1, NME3, NME4, NMT1, NNT, NOC2L, NOC4L, NOL9, NOLC1, NONO, NOP10, NOP14, NOP2, NOP56, NOP58, NOSIP, NOTCH2, NPC2, NPEPPS, NPM1, NPM3, NPTN, NSDHL, NSF, NSFL1C, NSUN2, NT5C2, NT5C3A, NT5DC1, NTPCR, NUBP2, NUCKS1, NUCLEOLIN, NUDC, NUDCD2, NUDT19, NUDT21, NUDT5, NUFIP2, NUP107, NUP133, NUP153, NUP155, NUP188, NUP205, NUP210, NUP214, NUP35, NUP37, NUP50, NUP54, NUP58, NUP62, NUP85, NUP88, NUP93, NUP98, NUTF2, OAT, OCIAD1, OCIAD2, OCLN, ODR4, OGA, OGT, OLA1, OPA1, OSBPL8, OTUB1, OTUD4, OXA1L, P4HB, PA2G4, PABPC4, PABPN1, PAFAH1B2, PAFAH1B3, PAICS, PAIP1, PAM16, PARK7, PARP1, PAXBP1, PBK, PBRM1, PCBP1, PCBP2, PCBP3, PCGF6, PCID2, PCM1, PCMT1, PCNA, PCNP, PCYOX1, PDAP1, PDCD10, PDCD2L, PDCD5, PDCD6, PDCD6IP, PDE8B, PDHA1, PDHB, PDIA3, PDIA4, PDIA6, PDLIM1, PDLIM5, PDS5A, PDXDC1, PDXK, PEBP1, PEF1, PEG10, PELO, PELP1, PEPD, PEX14, PFAS, PFDN1, PFDN2, PFDN5, PFKFB2, PFKFB3, PFKL, PFKM, PFKP, PFN1, PFN2, PGAM1, PGAM5, PGD, PGK1, PGLS, PGM2, PGM3, PGP, PGRMC1, PGRMC2, PHAX, PHB1, PHB2, PHEX, PHF5A, PHF6, PHGDH, PHKG2, PIGK, PIGS, PIGT, PIN1, PIN4, PIP, PITHD1, PITPNA, PITPNB, PITRM1, PKM, PLAA, PLD3, PLG, PLGRKT, PLK1, PLP2, PLRG1, PLS3, PM20D2, PMM2, PMPCA, PMPCB, PNN, PNO1, PNP, POFUT1, POGLUT3, POLB, POLD1, POLDIP3, POLE3, POLR1C, POLR2C, POLR2E, POLR2H, POLR2I, POLR2L, PON2, POP7, POR, PPA1, PPA2, PPAT, PPHLN1, PPIA, PPIB, PPIF, PPIL1, PPM1A, PPM1B, PPM1G, PPP1CA, PPP1CB, PPP1CC, PPP2R1A, PPP2R2A, PPP4C, PPP5C, PPP6C, PPP6R1, PRAF2, PRCC, PRDX1, PRDX2, PRDX3, PRDX4, PRDX5, PRDX6, PREB, PRKAR1A, PRKAR2A, PRKCSH, PRKDC, PRMT1, PRMT5, PROSER1, PRPF19, PRPF31, PRPF38B, PRPF40A, PRPF8, PRPS1, PRPS2, PRPSAP1, PRPSAP2, PRRC1, PRRC2A, PRRC2C, PSAP, PSAT1, PSIP1, PSMA1, PSMA2, PSMA3, PSMA4, PSMA5, PSMA6, PSMB1, PSMB2, PSMB3, PSMB4, PSMB5, PSMB6, PSMB7, PSMC1, PSMC2, PSMC3, PSMC4, PSMC5, PSMC6, PSMD1, PSMD10, PSMD11, PSMD12, PSMD13, PSMD14, PSMD2, PSMD3, PSMD4, PSMD6, PSMD7, PSMD8, PSMD9, PSME1, PSME2, PSME3, PSMG1, PSMG2, PSMG3, PSPC1, PTBP1, PTCD3, PTGES2, PTGES3, PTMA, PTMS, PTPN1, PTRH2, PTS, PUF60, PUM1, PURA, PVR, PYCR2, PYCR3, QKI, QPCT, QPCTL, QSER1, QTRT1, RAB10, RAB13, RAB14, RAB18, RAB1A, RAB21, RAB34, RAB4A, RAB5A, RAB5B, RAB5C, RAB7A, RAB9A, RABAC1, RACK1, RAD23A, RAD23B, RAD50, RAE1, RALY, RAN, RANBP1, RANBP10, RANBP2, RANBP3, RANBP9, RANGAP1, RAP1A, RAP1B, RARS1, RAVER1, RB1CC1, RBBP4, RBBP7, RBM10, RBM12, RBM14, RBM17, RBM22, RBM25, RBM28, RBM3, RBM39, RBM7, RBM8A, RBX1, RC3H2, RCC1, RCC2, RCL1, RCN1, RCN2, RDH11, REEP4, REEP5, RER1, RFC2, RFC3, RFC4, RFC5, RHEB, RHOG, RHOT2, RIF1, RIMOC1, RIOK1, RMDN3, RMI2, RMND5A, RNF2, RNF212B, RNF5, RNH1, RNPEP, RNPS1, RO60, RP9, RPA1, RPA2, RPA3, RPAP3, RPL10, RPL10A, RPL11, RPL12, RPL13, RPL13A, RPL14, RPL15, RPL17, RPL18, RPL18A, RPL19, RPL21, RPL22, RPL23, RPL23A, RPL24, RPL27, RPL27A, RPL28, RPL29, RPL3, RPL30, RPL31, RPL32, RPL34, RPL35, RPL35A, RPL36, RPL37A, RPL38, RPL4, RPL5, RPL6, RPL7, RPL7A, RPL8, RPL9, RPLP1, RPLP2, RPN1, RPN2, RPP30, RPS11, RPS12, RPS13, RPS14, RPS15, RPS15A, RPS16, RPS17, RPS18, RPS19, RPS2, RPS20, RPS21, RPS23, RPS24, RPS25, RPS27, RPS27L, RPS28, RPS29, RPS3, RPS3A, RPS4X, RPS5, RPS6, RPS7, RPS8, RPS9, RPSA, RRBP1, RRM1, RRM2, RRP12, RRP1B, RSL1D1, RTCB, RTF2, RTN3, RTN4, RTRAF, RTTN, RUVBL1, RUVBL2, S100A10, S100A11, S100A8, S100A9, SACM1L, SAE1, SALL2, SAMD10, SAMHD1, SAMM50, SAR1A, SAR1B, SARNP, SARS2, SART3, SBSN, SCAF4, SCAMP1, SCAMP2, SCAMP3, SCARB1, SCARB2, SCD, SCD5, SCNM1, SCO1, SCO2, SCOC, SCP2, SCRIB, SCYL2, SDAD1, SDF2L1, SDF4, SDHA, SDHB, SDHD, SEC11A, SEC13, SEC16A, SEC22B, SEC23A, SEC23B, SEC23IP, SEC24A, SEC24B, SEC24C, SEC31A, SEC61B, SEC61G, SEC62, SEC63, SEH1L, SEL1L, SENP3, SEPHS1, SEPTIN11, SERBP1, SERPINB12, SERPINB6, SERPINH1, SF1, SF3A1, SF3A2, SF3A3, SF3B1, SF3B2, SF3B3, SF3B4, SF3B5, SF3B6, SFN, SFPQ, SFXN1, SFXN2, SFXN4, SGPL1, SGTA, SH3GL1, SH3GLB1, SH3GLB2, SHMT1, SHMT2, SIGMAR1, SKA1, SKIC2, SKIC3, SKIC8, SKP1, SLAIN2, SLC12A2, SLC16A1, SLC19A1, SLC1A5, SLC25A1, SLC25A10, SLC25A11, SLC25A13, SLC25A17, SLC25A3, SLC25A4, SLC25A5, SLC25A6, SLC29A1, SLC2A1, SLC30A7, SLC35E1, SLC38A2, SLC39A14, SLC3A2, SLC7A1, SLC7A5, SLC8A3, SLFN11, SLIRP, SLITRK4, SLTM, SMARCC1, SMARCC2, SMARCD2, SMARCE1, SMC1A, SMC2, SMC3, SMC4, SMCHD1, SMN1, SMU1, SNAP29, SNAP47, SNAPIN, SNCA, SND1, SNRNP200, SNRNP27, SNRNP40, SNRNP70, SNRPA1, SNRPC, SNRPD1, SNRPD2, SNRPD3, SNRPE, SNRPF, SNTB1, SNU13, SNX2, SNX5, SNX6, SOAT1, SOD1, SOD2, SON, SPAG9, SPART, SPC24, SPC25, SPCS2, SPCS3, SPIN1, SPINDOC, SPINT2, SPPL2A, SPTAN1, SPTBN1, SPTLC1, SQSTM1, SRI, SRM, SRP14, SRP54, SRP68, SRP72, SRP9, SRPK1, SRPRA, SRPRB, SRR, SRRM1, SRRM2, SRRT, SRSF1, SRSF11, SRSF3, SRSF5, SRSF6, SRSF7, SRSF9, SSB, SSBP1, SSR1, SSR3, SSR4, SSRP1, STARD7, STAT3, STAU1, STAU2, STIP1, STK38, STK38L, STMN1, STMN2, STOML2, STRAP, STRN3, STT3A, STT3B, STUB1, STX12, STX4, STX7, SUB1, SUCLA2, SUCLG1, SUCLG2, SUGT1, SUMO1, SUN2, SUPT4H1, SUPT5H, SUPT6H, SURF4, SV2A, SYAP1, SYMPK, SYNCRIP, SYNGR2, SYNJ2BP, SYPL1, TAB1, TAB2, TAB3, TACO1, TAF10, TAF4, TAGLN2, TALDO1, TARDBP, TARS1, TARS2, TBCA, TBCB, TBL2, TCAF1, TCEAL1, TCERG1, TCOF1, TCP1, TECR, TELO2, TES, TET1, TET2, TEX10, TFAM, TFG, TFIP11, TFRC, TGM3, THEM6, THOC2, THOC3, THOC6, THRAP3, TIAL1, TIMM13, TIMM17A, TIMM17B, TIMM29, TIMM44, TIMM50, TIMM8A, TIMM8B, TIMM9, TIMMDC1, TKT, TLE3, TLN1, TM9SF2, TM9SF3, TM9SF4, TMCO1, TMED1, TMED10, TMED2, TMED4, TMED5, TMED7, TMED9, TMEM109, TMEM14C, TMEM201, TMEM205, TMEM258, TMEM263, TMEM33, TMEM41A, TMEM41B, TMEM43, TMEM70, TMPO, TMSB10, TMT1A, TMX1, TMX4, TNNI2, TNPO1, TNPO3, TNRC6B, TOMM20, TOMM22, TOMM34, TOMM40, TOMM6, TOMM70, TOP1, TOR1AIP1, TOR1AIP2, TPD52, TPD52L2, TPI1, TPM3, TPP2, TPR, TPT1, TRA2A, TRA2B, TRABD, TRAFD1, TRAM1, TRAP1, TRAPPC3, TRIM21, TRIM25, TRIM27, TRIM28, TRIM33, TRIO, TRIP13, TRIP6, TRIR, TRMT10C, TRMT112, TRMT2A, TRMT6, TRUB1, TSLIG3A, TSLIG3B, TSN, TSNAX, TSPAN3, TSR1, TTC1, TTC4, TTLL12, TTN, TUBA1C, TUBB, TUBB2A, TUBB2B, TUBB3, TUBB4A, TUBB4B, TUBB6, TUBB8, TUFM, TWF1, TXLNA, TXN, TXNDC12, TXNDC17, TXNDC5, TXNDC9, TXNL1, TXNRD1, U2AF2, U2SURP, UBA1, UBA2, UBAP2, UBAP2L, UBE2C, UBE2E1, UBE2G2, UBE2I, UBE2K, UBE2L3, UBE2M, UBE2Q1, UBE2S, UBFD1, UBIAD1, UBL4A, UBQLN1, UBQLN2, UBQLN4, UBR4, UBR5, UBXN1, UCHL1, UCHL3, UCHL5, UFC1, UGDH, ULK1, UMPS, UNC45A, UPF1, UQCR10, UQCRB, UQCRC1, UQCRC2, UQCRH, UQCRQ, USO1, USP10, USP11, USP14, USP15, USP28, USP7, USP9X, UTS2, VAC14, VAMP7, VAMP8, VAPA, VAPB, VARS1, VAT1, VBP1, VCL, VCP, VDAC1, VDAC2, VDAC3, VIM, VIRMA, VKORC1, VPS26A, VPS29, VPS35, VPS45, VPS4A, VPS52, VPS53, WARS1, WBP11, WDR1, WDR18, WDR26, WDR35, WDR5, WDR6, WDR77, WDR82, WDR83, WIZ, WNK1, XAB2, XKR7, XPO1, XPO5, XPO7, XPOT, XRCC5, XRCC6, XRN2, YARS1, YARS2, YBEY, YBX1, YBX3, YIF1A, YIPF5, YKT6, YME1L1, YTHDC2, YTHDF2, YWHAB, YWHAE, YWHAG, YWHAH, YWHAQ, YWHAZ, ZC3H15, ZC3H4, ZC3HAV1, ZCCHC3, ZFPL1, ZMPSTE24, ZNF207, ZNF703, ZNF706, ZNHIT3, ZRANB2, ZW10, ZYX

Column: pnas.2320867121.sd01.xlsx-Dataset_S4-Gene_names
Genes (1797): AAAS, AAMP, AAR2, AARS1, AASDHPPT, ABCB7, ABCD3, ABCE1, ABCF1, ABCF2, ACAA2, ACAD9, ACAT1, ACAT2, ACBD3, ACLY, ACOT7, ACOT9, ACSL3, ACTB, ACTBL2, ACTG1, ACTN4, ACTR1A, ACTR2, ACTR3, ADAR, ADH5, ADI1, ADPGK, ADRM1, ADSL, ADSS2, AFG3L2, AGK, AGPS, AHCY, AHNAK, AHSA1, AIFM1, AIMP1, AIMP2, AIP, AK2, AK4, AKAP11, AKAP12, AKR1B1, ALCAM, ALDH16A1, ALDH18A1, ALDH1B1, ALDH2, ALDH3A2, ALDH7A1, ALDOA, ALDOC, ALG1, ALG13, ALYREF, ANAPC7, ANKFY1, ANKRD28, ANP32A, ANP32B, ANP32E, ANXA11, ANXA5, ANXA6, AP1G1, AP3B1, AP3D1, AP3M1, APEX1, APMAP, APOO, APOOL, APRT, ARCN1, ARF4, ARF5, ARGLU1, ARHGDIA, ARHGEF2, ARL1, ARL3, ARL6IP1, ARL6IP4, ARMC8, ARPC3, ARPC4, ARPC5, ASNS, ASS1, ATAD1, ATAD3A, ATAD3B, ATG101, ATIC, ATOX1, ATP11C, ATP13A1, ATP1A1, ATP1B1, ATP1B3, ATP2A2, ATP2B1, ATP5F1A, ATP5F1B, ATP5F1C, ATP5F1D, ATP5ME, ATP5MF, ATP5MG, ATP5MK, ATP5PB, ATP5PD, ATP5PF, ATP5PO, ATP6AP1, ATP6V0D1, ATP6V1A, ATP6V1H, ATXN10, ATXN2, ATXN2L, B2M, BACC1, BAG2, BAG5, BAG6, BANF1, BASP1, BAX, BCAP31, BCAR1, BCAR3, BCAT2, BCLAF1, BLMH, BLOC1S3, BLVRA, BMS1, BNIP1, BOD1L1, BOLA2, BRIX1, BSG, BTF3, BUB3, BYSL, BZW1, BZW2, C12orf57, C1QBP, CA2, CACYBP, CAD, CADM1, CALM3, CALML5, CALR, CALU, CAMSAP3, CAND1, CANX, CAP1, CAP2, CAPN1, CAPN9, CAPNS1, CAPRIN1, CAPZA1, CAPZA2, CAPZB, CARHSP1, CARM1, CASP14, CAST, CBLN1, CBR1, CBX3, CCAR1, CCAR2, CCDC124, CCDC47, CCDC51, CCDC88C, CCT2, CCT3, CCT4, CCT5, CCT6A, CCT7, CCT8, CD151, CD47, CD59, CD63, CD81, CD9, CDC20, CDC23, CDC37, CDC42, CDC5L, CDK1, CDK2, CDK4, CDK7, CDKN2A, CDO1, CDS2, CDSN, CDV3, CEP43, CFAP251, CFL1, CFL2, CHAF1B, CHCHD3, CHD4, CHERP, CHLSN, CHMP4B, CHP1, CHTOP, CIAO1, CIAO2B, CIRBP, CISD1, CISD2, CKAP4, CKAP5, CKB, CLASP2, CLCC1, CLIC1, CLINT1, CLN3, CLNS1A, CLPP, CLPTM1, CLPTM1L, CLTA, CLTB, CLTC, CLUH, CMBL, CMTM6, CNBP, CNDP2, CNIH4, CNN3, CNOT1, CNOT10, CNOT9, CNP, CNPY2, COA3, COA6, COG5, COG7, COMT, COPA, COPB1, COPB2, COPE, COPG1, COPG2, COPRS, COPS2, COPS3, COPS4, COPS6, COPS7A, COPZ1, COQ5, COQ8B, COX15, COX4I1, COX5A, COX5B, COX6B1, COX6C, COX7A2, COX7C, COXFA4, CPD, CPNE1, CPSF3, CPSF6, CPVL, CRABP2, CREG1, CRIPT, CRKL, CROCC, CRYZ, CS, CSDE1, CSE1L, CSK, CSNK2A2, CSRP2, CSTB, CSTF1, CSTF2, CTNNA1, CTNNBL1, CTNND1, CTPS1, CTSB, CTSC, CTSD, CTTN, CUL2, CUL3, CUL4B, CUTC, CYB561D2, CYB5A, CYB5B, CYB5R1, CYB5R3, CYC1, CYCS, CYP51A1, DAD1, DAP3, DARS1, DARS2, DAZAP1, DBI, DCAF7, DCD, DCTN1, DCTN2, DCTPP1, DCUN1D5, DCXR, DDAH1, DDB1, DDOST, DDRGK1, DDT, DDX1, DDX17, DDX20, DDX21, DDX24, DDX39A, DDX39B, DDX41, DDX46, DDX5, DDX6, DHCR24, DHCR7, DHFR, DHRS7B, DHX15, DHX30, DHX9, DIABLO, DIAPH1, DIS3, DKC1, DLAT, DLD, DLST, DNAAF5, DNAJA1, DNAJA2, DNAJA3, DNAJB1, DNAJC1, DNAJC10, DNAJC11, DNAJC19, DNAJC7, DNM1L, DNM2, DNMT1, DNPH1, DOCK4, DOHH, DPM1, DPM3, DPP3, DPY30, DPYSL2, DPYSL3, DRAP1, DRG1, DSC1, DSG1, DSP, DSTN, DTYMK, DUSP3, DUT, DYNC1H1, DYNC1I2, DYNC1LI1, DYNLL1, DYNLL2, E2F7, EARS2, EBNA1BP2, EBP, ECD, ECH1, ECHS1, ECI1, ECPAS, EDC4, EDF1, EEF1A2, EEF1B2, EEF1D, EEF1E1, EEF1G, EEF2, EFTUD2, EIF1AX, EIF2AK3, EIF2B1, EIF2B2, EIF2B3, EIF2S1, EIF2S2, EIF3A, EIF3B, EIF3D, EIF3E, EIF3F, EIF3G, EIF3H, EIF3I, EIF3K, EIF3L, EIF3M, EIF4A1, EIF4A2, EIF4A3, EIF4B, EIF4E, EIF4E2, EIF4EBP1, EIF4G1, EIF4G2, EIF4H, EIF5, EIF5B, EIF6, ELAC2, ELAVL1, ELMO2, ELOB, ELOC, ELOVL1, ELOVL5, EMC1, EMC2, EMC7, EMC8, EMD, EMG1, ENAH, ENO1, ENO2, ENO3, ENY2, EPB41L3, EPCAM, EPHX1, EPPK1, EPRS1, ERC1, ERGIC2, ERGIC3, ERH, ERLIN2, ERP29, ESD, ESYT1, ESYT2, ETF1, ETFA, ETFB, EWSR1, EXOSC6, EXOSC7, EXOSC8, FABP5, FADS2, FAF2, FAM120A, FAM162A, FAM32A, FAM3C, FANCI, FAR1, FARSA, FARSB, FASN, FASTKD4, FAU, FBL, FBLL1, FBXO21, FBXO22, FDFT1, FDPS, FEN1, FHL1, FIS1, FKBP11, FKBP3, FKBP4, FKBP5, FKBP8, FLNA, FLNB, FLOT1, FLOT2, FMR1, FRYL, FSCN1, FUBP1, FUBP3, FUS, FXR1, FXR2, G3BP1, G3BP2, G6PC3, G6PD, GADD45GIP1, GALNT2, GANAB, GAPDH, GAPVD1, GAR1, GART, GATD3, GCLM, GCN1, GDI1, GDI2, GEMIN4, GEMIN5, GEMIN6, GFPT1, GGCT, GGH, GHITM, GID8, GIPC2, GLMN, GLO1, GLOD4, GLRX3, GLYR1, GMPS, GNA11, GNAI1, GNAI2, GNAI3, GNAS, GNB1, GNB2, GNL3, GNPAT, GOLGA3, GOLGA7, GOLGB1, GOLM1, GON7, GOSR1, GOT1, GOT2, GPD2, GPI, GPRC5A, GPS1, GPX1, GPX4, GRB2, GRN, GRPEL1, GRSF1, GRWD1, GSR, GSTO1, GTF2B, GTF2F1, GTF2F2, GTF2I, GYG1, H1-10, H1-2, H1-4, H4C1, HACD2, HACD3, HACL2, HADH, HADHA, HADHB, HARS1, HAT1, HAUS5, HAX1, HBA1, HCFC1, HDAC1, HDAC2, HDDC2, HDGF, HDLBP, HECTD1, HIGD1A, HINT1, HK1, HK2, HLA-A, HLA-B, HLA-C, HLA-G, HM13, HMGB2, HMGB3, HMGCS1, HMGN1, HMOX2, HNRNPA0, HNRNPA2B1, HNRNPA3, HNRNPAB, HNRNPD, HNRNPDL, HNRNPF, HNRNPH1, HNRNPH2, HNRNPH3, HNRNPK, HNRNPL, HNRNPM, HNRNPR, HNRNPU, HNRNPUL1, HPRT1, HSD17B1, HSD17B10, HSD17B12, HSD17B4, HSDL1, HSDL2, HSP90AA1, HSP90AB1, HSP90B1, HSPA2, HSPA4, HSPA5, HSPA8, HSPA9, HSPB1, HSPBP1, HSPD1, HSPE1, HSPH1, HTATSF1, HUWE1, HYOU1, IARS1, IARS2, ICMT, IDE, IDH3A, IDH3B, IDH3G, IDI1, IGF2BP1, IGF2BP3, IKBIP, ILF2, ILF3, ILKAP, IMMT, IMPA1, IMPDH2, INA, IPO11, IPO4, IPO5, IPO7, IPO8, IPO9, IQGAP1, IRS4, ISYNA1, ITGB1, ITM2B, ITPA, IVD, IVNS1ABP, JAK1, JPT1, JUP, KARS1, KATNAL2, KCTD15, KCTD17, KCTD2, KCTD5, KDSR, KGD4, KHDRBS1, KHDRBS3, KHSRP, KIF11, KIF20B, KIF5B, KIFBP, KLC1, KPLCE, KPNA2, KPNA3, KPNB1, KPRP, KRR1, KRT18, KTN1, LAMP1, LAMTOR1, LAMTOR5, LAP3, LARP1, LARP4, LARS1, LBR, LCP1, LDHA, LDHB, LEMD3, LETM1, LGALS3, LGALS3BP, LGALS7, LIN7C, LMAN1, LMAN2, LMF2, LMNA, LMNB1, LMNB2, LONP1, LPCAT1, LPCAT3, LRPPRC, LRRC10B, LRRC41, LRRC47, LRRC59, LSM1, LSM12, LSM14A, LSM2, LSM4, LSM5, LSR, LTA4H, LTBP1, LTV1, LUC7L2, LUC7L3, LYPLA2, LYRM7, M6PR, MAD2L1, MAEA, MAGED2, MAGOHB, MAGT1, MAP1B, MAP3K7, MAP4, MAP7, MAPK1, MAPKAPK5, MAPRE1, MARCKS, MARCKSL1, MAT2A, MAT2B, MATR3, MAZ, MBLAC2, MCM2, MCM3, MCM3AP, MCM4, MCM5, MCM6, MCM7, MCM9, MCMBP, MCTS1, MCU, MDH1, MDH2, MDN1, ME2, MEMO1, METAP2, MFAP1, MFGE8, MFN2, MGA, MGST1, MGST2, MGST3, MICOS13, MIF, MIX23, MKLN1, MLEC, MLST8, MMS19, MOB2, MOB4, MOGS, MOV10, MPC1, MPC2, MPDU1, MPI, MRI1, MRPL11, MRPL12, MRPL14, MRPL23, MRPL27, MRPL3, MRPL37, MRPL39, MRPL4, MRPL41, MRPL44, MRPL53, MRPL54, MRPL57, MRPS12, MRPS17, MRPS18B, MRPS22, MRPS23, MRPS27, MRPS28, MRPS30, MRPS31, MRPS34, MRPS35, MRPS7, MRPS9, MRTO4, MSH2, MSH6, MT-ATP6, MT-CO2, MTA1, MTA2, MTCH2, MTDH, MTHFD1, MTHFD1L, MTPAP, MTPN, MTX1, MYBBP1A, MYCBP, MYDGF, MYH10, MYH9, MYL6, MYO1B, MYO1D, MYO5B, MYO6, NAA50, NACA, NAE1, NAMPT, NAP1L1, NAP1L4, NAPA, NARS1, NASP, NCAPD2, NCAPG, NCAPH, NCBP1, NCBP2AS2, NCLN, NCSTN, NDC1, NDFIP2, NDRG1, NDUFA10, NDUFA12, NDUFA13, NDUFA5, NDUFA6, NDUFA7, NDUFA8, NDUFA9, NDUFAB1, NDUFAF2, NDUFAF3, NDUFAF4, NDUFB10, NDUFB11, NDUFB4, NDUFB6, NDUFS1, NDUFS2, NDUFS3, NDUFS6, NDUFS7, NDUFS8, NDUFV1, NDUFV2, NELFCD, NIPSNAP1, NKRF, NME1, NME3, NNT, NOC2L, NOC4L, NOL9, NOLC1, NONO, NOP10, NOP14, NOP2, NOP56, NOP58, NOSIP, NPEPPS, NPM1, NPM3, NPTN, NSDHL, NSF, NSUN2, NT5C3A, NTPCR, NUBP2, NUCKS1, NUCLEOLIN, NUDC, NUDT19, NUDT21, NUDT5, NUFIP2, NUP107, NUP153, NUP155, NUP188, NUP205, NUP210, NUP214, NUP35, NUP37, NUP50, NUP54, NUP58, NUP62, NUP85, NUP88, NUP93, NUP98, NUTF2, OAT, OCIAD1, OCIAD2, OCLN, OGA, OGT, OLA1, OPA1, OSBPL8, OTUB1, OTUD4, OXA1L, P4HB, PA2G4, PABPC4, PAFAH1B2, PAFAH1B3, PAICS, PAIP1, PAM16, PARK7, PARP1, PAXBP1, PBK, PBRM1, PCBP1, PCBP2, PCBP3, PCID2, PCM1, PCMT1, PCNA, PCNP, PCYOX1, PDAP1, PDCD2L, PDCD5, PDCD6, PDCD6IP, PDE8B, PDHA1, PDHB, PDIA3, PDIA4, PDIA6, PDLIM5, PDS5A, PDXDC1, PDXK, PEBP1, PEG10, PELO, PEPD, PEX14, PFAS, PFDN1, PFDN2, PFDN5, PFKFB2, PFKFB3, PFKL, PFKM, PFKP, PFN1, PFN2, PGAM1, PGAM5, PGD, PGK1, PGM2, PGM3, PGP, PGRMC1, PGRMC2, PHAX, PHB1, PHB2, PHF5A, PHF6, PHGDH, PHKG2, PIGS, PIN1, PIN4, PIP, PITPNA, PITPNB, PKM, PLD3, PLG, PLK1, PLP2, PLRG1, PLS3, PM20D2, PMPCA, PMPCB, PNN, PNO1, PNP, POFUT1, POGLUT3, POLB, POLD1, POLDIP3, POLE3, POLR1C, POLR2E, POLR2H, POLR2I, POLR2L, POR, PPA1, PPAT, PPHLN1, PPIA, PPIB, PPIF, PPIL1, PPM1A, PPM1B, PPM1G, PPP1CA, PPP2R1A, PPP2R2A, PPP4C, PPP5C, PPP6C, PPP6R1, PRAF2, PRDX1, PRDX2, PRDX3, PRDX4, PRDX5, PRDX6, PREB, PRKAR1A, PRKAR2A, PRKCSH, PRKDC, PRMT1, PRMT5, PROSER1, PRPF19, PRPF31, PRPF38B, PRPF40A, PRPF8, PRPS1, PRPS2, PRPSAP1, PRPSAP2, PRRC1, PRRC2A, PRRC2C, PSAP, PSAT1, PSIP1, PSMA1, PSMA2, PSMA3, PSMA4, PSMA5, PSMA6, PSMB1, PSMB2, PSMB3, PSMB4, PSMB5, PSMB6, PSMB7, PSMC1, PSMC2, PSMC3, PSMC4, PSMC5, PSMC6, PSMD1, PSMD10, PSMD11, PSMD12, PSMD13, PSMD14, PSMD2, PSMD3, PSMD4, PSMD6, PSMD7, PSMD8, PSMD9, PSME1, PSME2, PSME3, PSMG1, PSMG2, PSMG3, PSPC1, PTBP1, PTCD3, PTGES3, PTMA, PTMS, PTPN1, PTRH2, PTS, PUF60, PUM1, PURA, PVR, PYCR2, PYCR3, QPCT, QPCTL, RAB10, RAB13, RAB14, RAB18, RAB1A, RAB21, RAB4A, RAB5B, RAB5C, RAB7A, RAB9A, RACK1, RAD23A, RAD23B, RAD50, RAE1, RALY, RAN, RANBP1, RANBP10, RANBP2, RANBP3, RANBP9, RANGAP1, RAP1A, RAP1B, RARS1, RAVER1, RB1CC1, RBBP4, RBBP7, RBM10, RBM12, RBM14, RBM17, RBM25, RBM28, RBM3, RBM39, RBM7, RBM8A, RBX1, RC3H2, RCC1, RCC2, RCL1, RCN1, RCN2, RDH11, REEP4, REEP5, RER1, RFC3, RFC4, RFC5, RHEB, RHOT2, RIF1, RIOK1, RMDN3, RMND5A, RNF2, RNF212B, RNF5, RNH1, RNPEP, RNPS1, RO60, RP9, RPA1, RPA2, RPA3, RPAP3, RPL10, RPL10A, RPL11, RPL12, RPL13, RPL13A, RPL14, RPL15, RPL17, RPL18, RPL18A, RPL19, RPL21, RPL22, RPL23, RPL23A, RPL24, RPL27, RPL27A, RPL28, RPL29, RPL3, RPL30, RPL31, RPL32, RPL34, RPL35, RPL35A, RPL36, RPL37A, RPL38, RPL4, RPL5, RPL6, RPL7, RPL7A, RPL8, RPL9, RPLP1, RPLP2, RPN1, RPN2, RPS11, RPS12, RPS13, RPS14, RPS15, RPS15A, RPS16, RPS17, RPS18, RPS19, RPS2, RPS20, RPS21, RPS23, RPS24, RPS25, RPS27, RPS27L, RPS28, RPS29, RPS3, RPS3A, RPS4X, RPS5, RPS6, RPS7, RPS8, RPS9, RPSA, RRM1, RRP12, RRP1B, RSL1D1, RTCB, RTF2, RTN3, RTN4, RTRAF, RTTN, RUVBL1, RUVBL2, S100A10, S100A11, S100A8, S100A9, SACM1L, SAE1, SALL2, SAMD10, SAMHD1, SAMM50, SAR1A, SAR1B, SARNP, SARS2, SART3, SBSN, SCAMP1, SCAMP2, SCAMP3, SCARB1, SCARB2, SCD, SCD5, SCNM1, SCO1, SCO2, SCOC, SCP2, SCRIB, SCYL2, SDAD1, SDF2L1, SDF4, SDHA, SDHB, SDHD, SEC11A, SEC13, SEC16A, SEC22B, SEC23A, SEC23B, SEC23IP, SEC24A, SEC24B, SEC24C, SEC31A, SEC61B, SEC61G, SEC62, SEC63, SEL1L, SEPHS1, SEPTIN11, SEPTIN2, SERBP1, SERPINB6, SERPINH1, SF1, SF3A1, SF3A2, SF3A3, SF3B1, SF3B2, SF3B3, SF3B4, SF3B5, SF3B6, SFN, SFPQ, SFXN1, SFXN2, SFXN4, SGPL1, SGTA, SH3GL1, SH3GLB1, SH3GLB2, SHMT2, SIGMAR1, SKIC2, SKIC3, SKIC8, SKP1, SLAIN2, SLC12A2, SLC16A1, SLC19A1, SLC1A5, SLC25A1, SLC25A10, SLC25A11, SLC25A13, SLC25A3, SLC25A4, SLC25A5, SLC25A6, SLC29A1, SLC2A1, SLC38A2, SLC39A14, SLC3A2, SLC7A5, SLC8A3, SLFN11, SLIRP, SLITRK4, SMARCC2, SMARCD2, SMARCE1, SMC1A, SMC2, SMC3, SMC4, SMCHD1, SMN1, SMU1, SNAP29, SNAP47, SNCA, SND1, SNRNP200, SNRNP40, SNRNP70, SNRPA1, SNRPC, SNRPD1, SNRPD2, SNRPD3, SNRPE, SNRPF, SNU13, SNX2, SNX5, SOAT1, SOD1, SOD2, SPAG9, SPART, SPC24, SPCS2, SPCS3, SPIN1, SPINDOC, SPINT2, SPPL2A, SPTAN1, SPTBN1, SQSTM1, SRI, SRM, SRP14, SRP54, SRP68, SRP72, SRP9, SRPK1, SRPRA, SRPRB, SRR, SRRM1, SRRM2, SRRT, SRSF1, SRSF11, SRSF3, SRSF5, SRSF6, SRSF7, SRSF9, SSB, SSBP1, SSR1, SSR3, SSR4, SSRP1, STARD7, STAU1, STIP1, STK38, STK38L, STMN1, STMN2, STOML2, STRAP, STRN3, STT3A, STT3B, STUB1, STX12, STX7, SUB1, SUCLA2, SUCLG1, SUGT1, SUMO1, SUN2, SUPT4H1, SUPT5H, SURF4, SYAP1, SYNCRIP, SYNGR2, TAB1, TAB2, TAB3, TACO1, TAF10, TAF4, TAGLN2, TALDO1, TARDBP, TARS1, TBCA, TBCB, TBL2, TCAF1, TCERG1, TCOF1, TCP1, TECR, TELO2, TES, TET1, TET2, TEX10, TFAM, TFG, TFIP11, TFRC, TGM3, THEM6, THOC2, THOC3, THOC6, THRAP3, TIAL1, TIMM13, TIMM17B, TIMM29, TIMM44, TIMM50, TIMM8A, TIMM9, TKT, TLE3, TLN1, TM9SF2, TM9SF3, TM9SF4, TMCO1, TMED1, TMED10, TMED2, TMED4, TMED5, TMED7, TMED9, TMEM109, TMEM14C, TMEM201, TMEM205, TMEM263, TMEM33, TMEM41A, TMEM41B, TMEM43, TMEM70, TMPO, TMSB10, TMT1A, TMX1, TMX4, TNNI2, TNPO1, TNPO3, TNRC6B, TOMM20, TOMM22, TOMM34, TOMM40, TOMM70, TOP1, TOR1AIP1, TOR1AIP2, TPD52L2, TPI1, TPM3, TPP2, TPT1, TRA2A, TRA2B, TRAFD1, TRAP1, TRAPPC3, TRIM21, TRIM25, TRIM27, TRIM28, TRIM33, TRIO, TRIP13, TRIP6, TRIR, TRMT10C, TRMT112, TRMT2A, TSLIG3A, TSLIG3B, TSN, TSNAX, TSPAN3, TTC1, TTC4, TTLL12, TTN, TUBA1C, TUBB, TUBB2A, TUBB2B, TUBB3, TUBB4A, TUBB4B, TUBB6, TUBB8, TUFM, TWF1, TXN, TXNDC12, TXNDC17, TXNDC5, TXNDC9, TXNL1, TXNRD1, U2AF2, U2SURP, UBA1, UBA2, UBAP2, UBAP2L, UBE2C, UBE2G2, UBE2I, UBE2K, UBE2L3, UBE2M, UBE2Q1, UBE2S, UBIAD1, UBL4A, UBQLN1, UBR4, UBXN1, UCHL1, UCHL3, UCHL5, UFC1, UGDH, ULK1, UMPS, UNC45A, UPF1, UQCR10, UQCRB, UQCRC1, UQCRC2, UQCRH, UQCRQ, USO1, USP10, USP11, USP14, USP15, USP7, USP9X, UTS2, VAMP7, VAMP8, VAPA, VAPB, VARS1, VAT1, VBP1, VCL, VCP, VDAC1, VDAC2, VDAC3, VIM, VKORC1, VPS26A, VPS29, VPS35, VPS45, VPS4A, VPS53, WARS1, WBP11, WDR18, WDR26, WDR35, WDR5, WDR6, WDR77, WDR82, WDR83, WIZ, WNK1, XKR7, XPO1, XPO5, XPO7, XPOT, XRCC5, XRCC6, XRN2, YARS1, YARS2, YBEY, YBX1, YBX3, YIPF5, YKT6, YME1L1, YTHDF2, YWHAB, YWHAE, YWHAG, YWHAH, YWHAQ, YWHAZ, ZC3H4, ZC3HAV1, ZCCHC3, ZFPL1, ZMPSTE24, ZNF207, ZNF703, ZNHIT3, ZRANB2, ZYX
